Paper: PMC11251187
Gene lists read by software from the paper's tables and supplementary files (Rummagene). Names were converted to human gene symbols, whatever the organism studied; row order is not kept.

Column: 41598_2024_66624_MOESM3_ESM.xlsx-mRNA_miRNA_network-Gene_Symbol
Genes (58): ADAMTS16, ANKRD30BL, ANKRD62, ATP5MF-PTCD1, BGLAP, BRINP3, CALY, CCDC78, CHGB, CSMD3, CXCL9, CYP4A22, DMRTA2, DUX4, DYDC2, EXD1, FCAR, FSHR, FXYD6-FXYD2, GRM1, IL4I1, INSYN2A, KCNIP4, KLHDC7B, KLHL33, KRT13, KRT3, KRTAP13-2, LIX1, LOC105369591, LRRC15, MCEMP1, MOV10L1, MSH4, MYBPH, MYL2, NCR1, NEK5, NPAP1, OLFM4, OR1J2, PLAAT2, RUFY4, S100A7A, SAA2, SALL3, SCN2A, SFTPA2, SLC25A53, SLC6A13, SLC7A14, SLC9B1, STKLD1, STXBP5L, TBX22, TDRD1, UCP1, ZNF804B
